Paper: PMC12454627
Source: Rummagene, which extracts columns of genes from supplementary tables. Genes are given as human symbols even where the study used another organism, and not in the table's order.

Column: mmc4.xlsx-Proteins-GeneName
Genes (430): AGAP3 INTS3 NEMF GNL2 CAST DSP MTA2 KPRP DDX20 GTF3C3 CSTF3 RNH1 ACAA1 SBF1 MED15 EFCAB5 GTF2I CHI3L1 TXLNA HNRNPU UTP20 NCBP1 KIDINS220 RPL35 HP1BP3 DDX27 HMMR AARS1 POU4F3 CPSF2 KIF23 TECR HSP90AB1 SFSWAP LTF UNC45A IGLON5 SRSF11 PRPF6 SRRM1 BRD7 H1-4 DDB1 KRT2 COPB2 MED1 TAF5 EEF2 SBSN PIP4K2C HNRNPUL2 FLG2 DGAT1 HSPA8 CUL4A XRCC1 RPS13 HNRNPM PPP1R9B DDX1 HSP90AA1 KRT1 PDS5A EIF5B RMI1 THOC2 MPO CAPRIN1 ARHGEF18 NOLC1 BMS1 MYH9 LUZP1 DNAJC2 SLFN11 MAGT1 KRT78 RRP12 NUCLEOLIN EXOC1 PNN GSN MYL6 DHX36 DOCK2 H2AC20 DSC1 RBM10 PUF60 SERPINA12 LRCH4 BCLAF1 RPL27A GOLIM4 MEPCE KRT77 WDR6 LYZ FASTKD1 HADHA FOXK1 SRSF4 PRPF40A HSD17B4 THOC1 YTHDC1 SMARCA5 TBC1D10B LIMA1 SUPT16H RPAP2 MYH14 AATF MYBBP1A SF3B1 KRT16 MED17 DNAJC10 DHX30 PABPC1 MYH10 RPS27A CHPF2 ESYT2 BAZ1A SLX4 RNASE7 USP7 LEMD3 LUC7L2 RBM25 CHERP EXOC4 CSTA TBC1D31 CSDE1 CASP14 LCN1 AHSG AQR TUBA1C PPP6R3 COPB1 FMR1 PRDX1 CTPS1 SART1 CCAR2 RECQL TSR1 RPS16 DCD GTF3C4 EPB41L3 RBBP6 MYO1G TAF1C DHX16 ELMO1 CCPG1 RPS18 THOC5 EZR HSPD1 TAOK1 CHAF1A ZG16B NKRF EIF4A3 LGALS9 NFXL1 KPNB1 ERCC2 KRT74 KTN1 THRAP3 CHSY1 AP2A1 DDX24 CCAR1 MBTPS1 STT3B RASA3 CLTCL1 TOP2B NOL6 PPIG MTREX PLD1 BLM PNPLA6 FABP5 HRNR EMC1 PRPF8 CYFIP2 AGO2 AGAP2 TPRN PHGDH GART XPC IARS1 PRMT5 ABCF1 VCP AGTPBP1 LMNA DDX18 LBR ARID3A TAF4B GAPDH CDK11B DSCAML1 SF3B2 AP3B1 STT3A DSG1 MED14 ASPH SF3A1 DDX47 MARS1 WRN SERPINB12 RPS4X CC2D1A GLG1 H2BC21 WDR1 ACIN1 CWC22 TAX1BP1 ANXA2 KRT6C U2SURP UTP4 MCTP2 HNRNPAB DDX11 ACSS2 ACTN1 UBQLN1 MCM3 SMTN SMARCAL1 DDX21 RPL19 TEK MSH2 RPS7 SDAD1 SRPK1 RPS14 MATR3 UPF1 PARP1 HADHB PCM1 UHRF1 ABCD2 TRMT1 RIOK1 HSPE1 KHSRP SRBD1 IGHMBP2 RPL13 PLEKHA5 MTHFD1L ZCCHC8 VAV1 ZC3H11A SSRP1 KRT10 KRT17 RPS3A EXOC3 ALDOA XAB2 TGM3 DACH1 ERCC3 DBN1 SRPK2 TMPO RPS3 HACD3 POLD1 MCM7 LRPPRC ERCC5 DDX17 AP1B1 HLA-B TCOF1 TRIM56 POP1 WWP2 HELLS CACTIN NOC3L INTS5 DDX5 C2CD5 DHX37 HSPA5 RPA1 AKAP17A AFG3L2 LARS1 RABL6 TF KPLCE KRT9 EWSR1 KAT2A GOLGA2 RPS9 SMARCA4 DNA2 USP16 GEMIN4 PRKDC UFL1 ARHGEF2 COL23A1 TRIP12 TOP3A PKP1 MYO1C SMC1A HNRNPA2B1 MTDH BOP1 S100A9 KRT5 XRCC6 PSMD2 TCP1 TOP3B COIL DDX23 ASCC2 DHX9 DHCR24 MNDA SFPQ POLR2A S100A8 DNAJC16 AZGP1 NOL11 IQGAP1 PFKL ATXN2L TMCO1 LARP1 AP3D1 SRRM2 SEC62 UPF2 ITPR1 TAOK2 TAF6 MYO9B WDR3 RAB11FIP1 EEFSEC CHD1L SNRNP200 FAM120A SF3B3 GLS MED16 VIM XRCC5 ARG1 CHD2 KRT13 SERPINB4 ADD1 SYNCRIP NRDE2 NAT10 MYCBP2 SMARCC2 UBTF MCM4 PPP1R12A INTS6 PES1 ACTBL2 MOGS EIF3C MED24 PPIP5K2 RPL3 RASAL3 KRT14 SART3 SMC3 DGKZ CCDC186 COL1A1 MED23 S100A7 RPL22 NSUN2 AFG2A ILF3 PIP SRRT TXN RECQL5 ACTN4 TOP1 MYO1F ABCF2 MYO18A PFKP CHD4 HSP90B1 EIF2B5 RPL31 LRRC59 EIF3B NOM1 DDX41
